Paper: PMC7470293
Gene lists read by software from the paper's tables and supplementary files (Rummagene). Names were converted to human gene symbols, whatever the organism studied; row order is not kept.

Column: pone.0238355.s002.docx-3-No
Caption: Questionnaire (English version).(DOCX)  Click here for additional data file
Genes (5): C2, C3, C4A, C5, C6
